Gene lists read by software from the paper's tables and supplementary files (Rummagene). Names were converted to human gene symbols, whatever the organism studied; row order is not kept.

Genes (11): TP53 U2AF1 GAPDH RGPD2 EIF4EBP3 PRR5-ARHGAP8 TSPAN2 CDK2 MMP2 BCL2 LDLRAD2
Column: 41598_2025_Article_13796.nxml-Table_1-Gene_Name

Paper: PMC12310991
